Paper: PMC3727633
Gene lists read by software from the paper's tables and supplementary files (Rummagene). Names were converted to human gene symbols, whatever the organism studied; row order is not kept.

Column: v1.xml-Table_3-Gene_symbol
Genes (17): AMFR, ARPC4, AXL, CRKL, CTNNB1, CTSB, CTTN, JUN, LAMP1, MARCKS, MTA2, PKN2, PKP1, PLA2G4C, PPFIBP1, PTP4A1, SOS1

Column: v1.xml-Table_4-Gene_symbol
Genes (13): ADI1, AMFR, CCND1, CRYBB2, CTNNB1, ERAP1, FLI1, HCLS1, ISG20, PSPH, SLC7A5, SOCS1, SOS1
